Paper: PMC8012484
Gene lists read by software from the paper's tables and supplementary files (Rummagene). Names were converted to human gene symbols, whatever the organism studied; row order is not kept.

Column: fmed-08-652824.nxml--TF
Caption: connected to the top-10 TFs in each aggregate network is listed in Table 3. **Table 4**  Reactome pathways significantly enriched by the top-10 transcription factors and their differentially-connected genes in the good and poor responder subnetworksE2F6CREMNFYBJUNBPROX1SMAD7
Genes (6): CREM E2F6 JUNB NFYB PROX1 SMAD7

Column: fmed-08-652824.nxml--Transcription_factor
Genes (10): CREM E2F6 HOXA1 ID3 JUNB MXD1 NFYB PROX1 RFX2 SMAD7
